Gene lists read by software from the paper's tables and supplementary files (Rummagene). Names were converted to human gene symbols, whatever the organism studied; row order is not kept.

Genes (10): DLD LIAS FDX1 MTF1 GLS LIPT1 PDHA1 PDHB DLAT CDKN2A
Column: 12672_2025_Article_4165.nxml-Table_1-Characteristics; 12672_2025_Article_4165.nxml-Table_2-Characteristics

Paper: PMC12796055
